Paper: PMC12598123
Gene lists read by software from the paper's tables and supplementary files (Rummagene). Names were converted to human gene symbols, whatever the organism studied; row order is not kept.

Column: CPT-118-1132-s002.docx-1-Marker
Genes (8): CD8A CD19 CD14 CD4 CXCR3 CCR6 IL7R PTPRC

Column: CPT-118-1132-s002.docx-2-Marker
Genes (9): CD209 CD14 CD207 CXCR4 FOXP3 CD163 CD4 CD68 CD8A
